Paper: PMC6908923
Gene lists read by software from the paper's tables and supplementary files (Rummagene). Names were converted to human gene symbols, whatever the organism studied; row order is not kept.

Column: IJPH-48-1910.nxml--Gene
Caption: data analysis, 34 HHL variants were detected in 32 out of the 50 individuals (**Table 1**)  Detected novel and known variants in 32 patientsMYO7ACDH23MYO15AUSH2ACDC14AOTOFSLC26A4PAX3COL11A2AIFM1TMC1KARSTMPRSS3MAR-VELD2MITF
Genes (14): OTOF, TMC1, KARS1, PAX3, MYO15A, AIFM1, USH2A, MITF, TMPRSS3, COL11A2, MYO7A, SLC26A4, CDH23, CDC14A
